Gene lists read by software from the paper's tables and supplementary files (Rummagene). Names were converted to human gene symbols, whatever the organism studied; row order is not kept.

Genes (10): SLC2A5, SLC2A4, SLC2A14, SLC2A12, SLC2A6, SLC2A3, SLC2A2, SLC2A1, SLC2A7, SLC2A11
Column: ao8b03447.nxml--Unnamed_0
Caption: members. We examined the conservation of the seven residues found to hydrogen-bond to glucose (**Table 4**)  Conservation throughout the GLUT Family of Selected Residues in the Glucose Binding SiteproteinGLUT1GLUT2GLUT3GLUT4GLUT14GLUT5GLUT7GLUT9GLUT11GLUT6GLUT8GLUT10GLUT12GLUT13residue conservation% conservation

Paper: PMC7244221
